Paper: PMC10140001
Gene lists read by software from the paper's tables and supplementary files (Rummagene). Names were converted to human gene symbols, whatever the organism studied; row order is not kept.

Column: main.nxml--Gene
Caption: EMT were divided into 3 groups depending on the main function of the genes (**Table 2**)  Main function of the alternatively regulated genes in EMTMAP3K7ATP11CMAP2K7PLEKHA1BAIAP2MAGI1
Genes (6): ATP11C, BAIAP2, MAGI1, MAP2K7, MAP3K7, PLEKHA1
